Gene lists read by software from the paper's tables and supplementary files (Rummagene). Names were converted to human gene symbols, whatever the organism studied; row order is not kept.

Genes (8): HSPA1A, NOS3, VCAM1, NRROS, SOD2, ICAM1, IL10, CXCL2
Column: 41598_2025_90799_MOESM1_ESM.pdf-0-Unnamed_0

Genes (10): MLKL, GAPDH, BAX, ACTB, HSPD1, BCL2, NOTCH1, CASP8, MAPK7, RIPK1
Column: 41598_2025_90799_MOESM1_ESM.pdf-0-AmpliconEfficiency_Genefw_5_-_3_rv_5_-_3_Acc_No_bp

Paper: PMC11880568
